Source: Rummagene, which extracts columns of genes from supplementary tables. Genes are given as human symbols even where the study used another organism, and not in the table's order.

Genes (5): CYP2C9, CYP2D6, CYP3A4, NAT2, UGT2B7
Column: v1.xml-TABLE_2-Enzyme

Paper: PMC2745294
